Gene lists read by software from the paper's tables and supplementary files (Rummagene). Names were converted to human gene symbols, whatever the organism studied; row order is not kept.

Genes (6): PRKG1, PRKDC, PRRT2, CSNK2A1, INSR, CHKA
Column: Table2.xlsx-Sheet1-Kinase_GasPhos

Genes (7): MAP2K1, EEF2K, MET, SYK, MAST2, RET, HASPIN
Column: Table2.xlsx-Sheet1-Kinase_Poll_et_al_2024

Genes (47): MET, BMPR1A, SYK, EPHA3, FGFR3, CSK, EPHA6, CDK6, FGFR4, STK11, CDK9, EIF2AK1, RET, EIF2AK3, GSK3B, EPHB3, LIMK1, TEK, SRPK2, LRRK2, MAST2, MAP2K1, HASPIN, ERBB2, FGFR2, MAP3K1, EPHB2, MAP2K7, EPHA5, PRKCI, MAPK9, WEE1, MAP2K6, TNNI3K, PDGFRA, ROR2, CDC7, ACVR1, EPHB4, PDK1, FER, CLK3, EEF2K, TYRO3, CHEK2, PLK2, CDK2
Column: Table1.xlsx-Sheet1-Unnamed_2

Genes (51): SPHK2, ERBB4, FER, PDGFRA, TNNI3K, GSK3B, WEE1, CDK2, PRKCI, MAP2K1, EPHA5, ACVR1, CDK9, MAP3K1, MAP2K7, ERBB2, MAPK9, MAP2K6, BMPR1A, TEK, MAST2, RET, EPHA3, HASPIN, CLK3, SRPK2, PLK2, CDC7, ULK3, CHEK2, CSNK2A2, EPHB3, STK11, MET, EEF2K, CDK6, ROR2, FGFR4, LIMK1, EPHB2, TYRO3, LRRK2, EPHB4, CSK, SYK, EPHA6, FGFR2, PDK1, FGFR1, FGFR3, HCK
Column: Table1.xlsx-Sheet2-Gene_symbol

Genes (45): CLK3, EIF2AK3, FGFR2, MAP2K7, MAP3K1, MAPK9, FGFR4, ERBB2, CSK, TYRO3, EPHB2, PLK2, EIF2AK1, CHEK2, FER, LIMK1, ROR2, FGFR3, EEF2K, LRRK2, WEE1, ACVR1, MET, CDK9, RET, TNNI3K, EPHA5, PDGFRA, MAP2K1, MAP2K6, BMPR1A, STK11, EPHA3, TEK, PRKCI, EPHB3, CDC7, MAST2, CDK2, CDK6, SRPK2, HASPIN, SYK, EPHA6, EPHB4
Column: Table10.xlsx-Sheet1-Gene_symbol

Paper: PMC12715814
